Paper: PMC9861026
Source: Rummagene, which extracts columns of genes from supplementary tables. Genes are given as human symbols even where the study used another organism, and not in the table's order.

Column: ijms-24-01312.nxml--Gene_Names
Caption: and 72 °C for 10 s. The PCR primers were designed and listed in **Table 3**  Primers used for qPCR analysesCREB5IL12RB2IL6RDUSP4TLR7GAPDH
Genes (6): CREB5, DUSP4, GAPDH, IL12RB2, IL6R, TLR7
